Source: Rummagene, which extracts columns of genes from supplementary tables. Genes are given as human symbols even where the study used another organism, and not in the table's order.

Genes (5): CD38 CD80 CD86 GAPDH IL22
Column: 7555492.f1.doc-0-Gene
Caption: General steps for H&E staining. General steps for Masson staining. General steps for EVG staining. Figure S1: systolic blood pressure as measured at different time points via the tail-cuff method. Figure S2: aortic IL-22 levels in the two groups. Table S1: primers used in this study  Click here for additional data file

Paper: PMC8956387
